Paper: PMC7112214
Gene lists read by software from the paper's tables and supplementary files (Rummagene). Names were converted to human gene symbols, whatever the organism studied; row order is not kept.

Column: pone.0230796.s008.docx-0-Name; pone.0230796.s010.docx-0-Name
Caption: patients and 17 affect the prognosis of female patients (Fig 3 and S3 and **S4**)  Effect of 17 deregulated metabolic genes on female prognosis.(DOCX)  Click here for additional data file
Genes (17): ST3GAL4, SLCO1B3, TP53RK, LYZL1, ABCC2, EXT1, HDAC3, SLC9A3, NEK11, ASAH1, ITPK1, CARM1, SLC43A1, TPP1, HS6ST2, CYP3A43, RPS6KA5

Column: pone.0230796.s002.docx-0-Gene
Caption: that the deregulation level of metabolic genes in male were greater than in females (**S1**)  Commonly up-regulated metabolic genes in male and female.(DOCX)  Click here for additional data file
Genes (73): ST3GAL5, SLC1A7, FASN, PLCB1, LGMN, GGT1, DUSP10, POLR2D, HDAC3, ALDOB, PPP2R2B, RPIA, NEURL1, SLC27A3, MARK3, PLCL1, MXD3, RPS6KA5, CYP3A43, ACLY, SLC6A3, ENOPH1, GYG2, SIAH2, GPIHBP1, MIB2, GLA, LYZL1, PRKD1, B4GALNT3, FKBP9, UBE4B, AASDHPPT, ATP6V1B2, NEK11, TARS3, SLC6A19, CLK1, PFAS, SC5D, TBK1, A4GNT, GALNT3, ASAH1, PDE4B, PLIN2, PDP1, RNF149, ENPP1, SORD, NT5C1B-RDH14, CHKB, SLC30A7, SLCO1B3, TPP1, POLR2E, GGTLC1, PANK2, CTBP1, HS6ST2, SLC9A3, ABCD1, SLC43A1, CTSW, PTPN21, ABCC2, GMPS, TNS2, CES1, NDUFA8, PNPLA8, PTP4A3, TNFRSF21

Column: pone.0230796.s006.docx-0-Name
Caption: of male patients and 17 affect the prognosis of female patients (Fig 3 and **S3**)  Effect of 37 deregulated metabolic genes on male prognosis.(DOCX)  Click here for additional data file
Genes (37): FABP3, APOC2, HS3ST2, PIK3C2A, ENPP1, HARS1, STARD3, PLCB1, PTPN22, NEK11, NT5C1B-RDH14, ASAH1, RIPK4, SLC9A3, PDE1C, PTPN11, NIT2, HMGCS2, PTPN1, UBE2I, EXT1, AKR1C3, ACLY, PPP2R2B, DSTYK, SLC29A3, MID1, SLC27A3, MAN2A1, AASDHPPT, SLC35B4, PRKACA, GMPS, A4GNT, TAOK2, LSS, CA13

Column: pone.0230796.s011.docx-0-Male
Caption: ST3GAL4, LYZL1, ITPK1, ASAH1 and CYP3A43 is the best model for female prognosis prediction (**S6 Table**)  The combination model of risk metabolic genes on patient survival.(DOCX)  Click here for additional data file
Genes (10): PPP2R2B, PRKACA, HARS1, SLC35B4, STARD3, EXT1, HS3ST2, MID1, ACLY, NEK11

Column: pone.0230796.s011.docx-0-Female
Genes (10): ST3GAL4, CARM1, SLC43A1, TP53RK, LYZL1, ASAH1, CYP3A43, ITPK1, SLC9A3, TPP1

Column: pone.0230796.s012.docx-0-Name
Caption: curve (AUC) values of these genes in male and female tissues are listed in **S7**  Area under the curve of 34 risk metabolic genes in male patients.(DOCX)  Click here for additional data file
Genes (34): STARD3, PTPN11, LSS, PIK3C2A, MID1, PTPN22, GMPS, PDE1C, NIT2, RIPK4, NT5C1B-RDH14, TAOK2, AKR1C3, PRKACA, ENPP1, EXT1, CA13, PPP2R2B, UBE2I, DSTYK, NEK11, SLC35B4, ASAH1, FABP3, PTPN1, ACLY, HS3ST2, MAN2A1, HMGCS2, AASDHPPT, APOC2, SLC9A3, A4GNT, HARS1

Column: pone.0230796.s016.docx-0-GSE68465
Caption: and other genes can accurately predict patients prognosis both in male and female patients (**S11 Table**)  The combination model of risk metabolic genes on patient survival in two validation datasets.(DOCX)  Click here for additional data file
Genes (17): PPP2R2B, SLC9A3, MID1, ASAH1, PTPN11, A4GNT, HARS1, PIK3C2A, LSS, ENPP1, CA13, GMPS, ACLY, PDE1C, AASDHPPT, PRKACA, MAN2A1

Column: pone.0230796.s016.docx-0-GSE68465_4
Genes (13): ABCC2, HS6ST2, EXT1, SLCO1B3, NEK11, ASAH1, TP53RK, TPP1, ITPK1, CYP3A43, ST3GAL4, SLC9A3, CARM1

Column: pone.0230796.s013.docx-0-Name
Caption: values of these genes in male and female tissues are listed in S7 and **S8**  Area under the curve of 15 risk metabolic genes in female patients.(DOCX)  Click here for additional data file
Genes (15): TPP1, ITPK1, CYP3A43, ST3GAL4, HS6ST2, EXT1, SLC9A3, SLCO1B3, LYZL1, ABCC2, ASAH1, CARM1, NEK11, TP53RK, SLC43A1

Column: pone.0230796.s015.docx-0-Risk_metabolic_genes_in_male
Caption: 42% of genes showed similar trends in the prognosis of male and female patients (**S10 Table**)  Validation of risk metabolic genes in male and female patients in GSE68465 dataset.(DOCX)  Click here for additional data file
Genes (31): A4GNT, NEK11, PPP2R2B, ASAH1, MAN2A1, APOC2, PIK3C2A, PTPN11, HS3ST2, UBE2I, PTPN22, NIT2, PDE1C, HMGCS2, EXT1, DSTYK, SLC9A3, ENPP1, FABP3, LSS, PRKACA, GMPS, STARD3, HARS1, AKR1C3, TAOK2, MID1, PTPN1, AASDHPPT, ACLY, RIPK4

Column: pone.0230796.s015.docx-0-Risk_metabolic_genes_in_female
Genes (12): CYP3A43, SLC43A1, ABCC2, ST3GAL4, SLC9A3, NEK11, EXT1, TPP1, ITPK1, CARM1, ASAH1, SLCO1B3

Column: pone.0230796.s014.docx-0-Risk_metabolic_genes_in_male
Caption: for 61% and 43% of metabolic cancer susceptibility genes based on the GSE72094 dataset (**S9 Table**)  Validation of risk metabolic genes in male and female patients in GSE72094 dataset.(DOCX)  Click here for additional data file
Genes (33): GMPS, AKR1C3, HMGCS2, FABP3, ACLY, APOC2, RIPK4, ASAH1, HARS1, NIT2, PTPN11, PIK3C2A, EXT1, NEK11, ENPP1, SLC9A3, UBE2I, TAOK2, PTPN1, A4GNT, PRKACA, AASDHPPT, MAN2A1, STARD3, SLC35B4, PDE1C, PPP2R2B, CA13, HS3ST2, MID1, DSTYK, LSS, PTPN22

Column: pone.0230796.s014.docx-0-Risk_metabolic_genes_in_female
Genes (14): CARM1, SLCO1B3, ABCC2, NEK11, EXT1, HS6ST2, ASAH1, TPP1, ITPK1, TP53RK, SLC43A1, ST3GAL4, SLC9A3, CYP3A43

Column: pone.0230796.s004.docx-0-Gene
Caption: deregulation level of metabolic genes in male were greater than in females (S1 and **S2**)  Commonly down-regulated metabolic genes in male and female.(DOCX)  Click here for additional data file
Genes (123): MTR, MID1, MYLK3, CES5A, STARD3, FABP3, CYP26B1, DYRK2, MTMR6, GSR, CYP26A1, HMGCS2, SLC29A3, AGPAT5, HIPK2, GLUL, LIMK2, ATP5MC3, SLC34A1, ADH6, NMT1, NUDT10, PPP2R3A, ACAA2, SIK2, ATP1B2, HARS1, CMA1, B3GALT4, PDE1C, GALM, TP53RK, BCO1, PDE9A, ETFB, FMO5, ST3GAL4, USP13, CYP11A1, CHSY1, GBE1, RIOK1, TENT4A, APOC2, FKBP1B, XPO7, TAOK2, DSTYK, HS3ST6, NDUFAB1, SLC10A2, CHST12, BRAF, UGT2B15, KAT2A, PTPN22, RRM1, BPGM, CSNK1A1L, NEK1, PXDNL, GLTP, ALPG, NANS, DEGS1, DHRS3, HSD17B6, CHPF, SPHK1, CYP2D6, SLC37A4, PLA2G2A, DNMT3L, FNTB, SOAT1, SLC5A9, PSKH2, ST8SIA5, EXT1, ITPK1, GSTA2, DUSP15, GALC, SLC15A4, LSS, GRK2, SLC9A5, HS3ST2, PGLYRP1, PTPN12, TRIT1, USP8, PRKAR2A, CUBN, GFPT2, PLA2G4A, PTPN1, DNMT3B, CAMKK1, PLIN1, ACO1, QDPR, SRMS, AKR1A1, AOC2, GAPDH, PLPP2, NSDHL, USP17L30, PRPF19, PAPOLG, SLC35B4, KAT2B, SLC26A4, PDIA3, CARM1, UBE2L6, RIPOR1, MANBA, ACAD11, RIPK4, HSD11B2, HS3ST4
